Gene lists read by software from the paper's tables and supplementary files (Rummagene). Names were converted to human gene symbols, whatever the organism studied; row order is not kept.

Genes (50): HESX1 ZKSCAN3 ATF4 FOXK2 HOXA3 MAFF IRF8 TFAP2B CBX5 SOX13 GRHL2 JUN ONECUT1 MYC HOXA10 ATF2 ELF3 BATF SOX30 STAT2 RUNX1 HLTF POU3F1 ZNF410 HOXC11 CEBPG KLF4 SOX10 YY1 PPARG SOX2 NHLH1 MYBL1 NRF1 ZNF219 PDX1 NFE2 ZBTB7A MYBL2 NR4A2 SP4 STAT4 ELF1 PKNOX2 CEBPB CDX1 BACH2 ELF2 NEUROG2 HNF4A
Column: MSB-16-e9506-s003.xlsx-Table_EV2-TF
Caption: in response to perturbation of signature TFs include HOXA1 and NEUROG1 (Fig EV2E and **Table EV2**)  Table EV2  Click here for additional data file

Genes (505): VDR RUNX1 HES1 FOSL1 TCF4 HES2 INSM1 POU4F2 ALX1 BARX1 SOX12 SIX1 ZNF24 PITX2 HLX NFIB LHX3 DLX5 NFKB2 TFAP4 TFEC ITGB2 AIRE TFAP2A LMO2 HIC1 FOXB1 TBX2 CDC5L SOX14 POU2F2 GRHL2 GCM2 HOXB9 EGR3 RORC MGA ZIC3 MNT SOX11 TP53 ELF4 HOXD1 ERG ELF1 ELK4 ZFX E2F6 GLI2 HOXD13 ESRRG HNF1A ASCL2 ZIC1 KLF1 PKNOX1 TGIF2 TGIF1 SMAD2 MEOX2 BMAL1 TBP TBX5 PAX4 ZNF589 TBX1 TEAD3 LEF1 HOXD10 NFE2 MYF6 PBX3 YY1 ETV7 FOXO1 FOXP3 NFYB NEUROD1 MAFG PTEN PRRX1 NR1H4 BCL6 TLX1 SOX21 RUNX2 STAT5A HOXB2 MYBL1 ESR1 ZNF8 FOXA2 VENTX HOXB6 SP100 NKX6-1 POU4F3 IRF2 TBX4 ATF4 GCM1 GBX2 PAX6 SOX3 HNF1B FOXJ3 KLF4 ID2 MSX1 DBP HOXC6 PITX3 NR2C2 EWSR1 RAX HOXA3 PLAGL1 SOX30 SOX15 TBX19 MNX1 RELB PAX3 ZIC4 RXRB POU6F1 HOXD3 MXI1 TWIST1 JDP2 RELA NPAS2 HOXD12 CLOCK NANOG HOXA2 KLF7 ETV4 PAX8 SOX1 IRX4 XBP1 IRF9 PRDM1 HOXB8 TLX2 TAL1 POU3F2 ARID3B ZBTB33 NKX2-1 SIX6 TFE3 MAX HLF ZNF410 EMX1 SMAD3 HOXA6 NKX2-8 ATOH1 RARA MLX STAT5B E2F8 HSF2 CBX5 ESRRA ARNT TFCP2L1 ARID5B SIX2 JUND HLTF PPARA SOX9 HMGA1 MEF2C ZNF350 FOSL2 CREB3L2 NR2E3 FEV GATA3 MYC CREB1 POU3F3 ETV5 EP300 RORA BPTF IKZF1 VSX1 HOXA1 RBPJ TFDP1 FOXF2 HSF4 NR1H2 POU2F3 ZNF35 TBR1 CREM JUN SRF PAX2 NR4A2 MSC NKX2-5 ZNF219 IKZF3 NR1H3 HOXC11 GATA2 GABPA CDX1 EGR2 NFATC3 RFX1 TBXT NFKB1 NFIX FOXC1 MLXIP TEAD1 FOXD2 HOXD9 ZEB1 NFIL3 PGR EN2 STAT2 ATF2 SOX10 SREBF2 EHF E2F1 TFAP2B FOXJ1 IKZF2 SP4 TCF3 NR2E1 TP73 DLX2 HIF1A DDIT3 ID4 AR RUNX3 USF2 CCDC6 HOXB7 ZBTB7A NFE2L2 NR4A1 PAX9 SP3 POU1F1 RORB CREB3L1 STAT3 HOXA4 ZNF143 HOXB5 ESR2 GTF2I STAT1 FOXC2 MSX2 LHX2 PAX7 SMAD4 SCRT1 FLI1 EVX1 LHX1 MEF2A TP63 MYCN CRX GMEB2 ONECUT1 KLF13 EN1 TEF TFAP2C HAND1 E2F3 PLAG1 MYB SP2 HOXA10 SP1 MAFK TCF7 POU4F1 ARID5A ETV2 THAP1 NFIC ZBTB7C NR5A1 ZSCAN16 HOXC5 MYOG ELF5 ATF6 FOXM1 BRCA1 RXRA MEF2D ETV3 RARG HOXA11 HBP1 HEY1 EGR4 MYOD1 BACH2 POU3F4 CREB3 ZNF263 PAX5 IRF8 NEUROG1 FOXN1 ZBTB7B ERF SOX4 TCF7L1 CPEB1 MAFF IRF4 HOXC13 DMRT1 LBX1 THRA PAX1 HMBOX1 EGR1 POU6F2 WT1 PATZ1 KLF9 CDX2 NR6A1 ELK1 NRF1 VAX2 NR5A2 IRF3 GATA4 NEUROD2 NR3C1 MEIS2 TBX21 NR2F6 HESX1 MLXIPL YY2 TFEB NKX2-2 NR2F2 PKNOX2 CEBPE STAT6 JUNB IRF1 PROP1 ELF2 PITX1 GATA6 FOXO4 AHR LHX6 BATF NR2F1 FOXH1 IRF7 FOXI1 HSF1 FOXK2 SNAI2 BARX2 SPIB E2F2 SOX18 GATA1 ZKSCAN3 NKX3-1 ARID3A OSR2 MAF ATF1 NHLH1 FOXD1 SOX2 NFAT5 SOX13 NEUROG2 HOXA7 MITF ETV1 TOPORS EMX2 SIX3 PHOX2A ZNF384 HIC2 HNF4A ELF3 ETS2 FOXL1 FOS ARHGEF12 ETS1 FOXF1 TCF12 NFE2L1 PROX1 NFATC1 BACH1 MAFB DLX4 HOXB13 GFI1 CREB5 LMX1B ELK3 SOX17 DLX6 SRY FOXG1 KLF5 IRX5 ZNF652 MYBL2 ETV6 ZNF232 THRB HOXA5 CTCF REST REL RFX2 ZNF282 OLIG2 HOXD11 SREBF1 TCF7L2 HOXB3 ATF3 ZNF281 RXRG NKX3-2 IRF5 NR3C2 PRRX2 HERPUD1 PDX1 ONECUT2 MTF1 HOXC8 HOXC10 TFCP2 PBX1 E4F1 KLF12 RFX5 RREB1 FOXD3 FOXJ2 PBX2 TEAD4 FOXO3 LHX5 HNF4G PPARG MEIS1 E2F4 NFYA TCF21 ASCL1 ALX4 TCFL5 HEY2 PHOX2B ATF7 POU3F1 SHOX2 STAT4 SPI1 CENPB FOSB ZNF423 MEOX1 PRDM4 POU2F1 SPDEF RARB RFX3 GMEB1 GFI1B NRL
Column: MSB-16-e9506-s004.xlsx-Table_EV3-TF
Caption: across subtypes, examples of which include MYBL2 (Fig 5D) and NFE2 (Fig EV4C, see **Table EV3**)  Table EV3  Click here for additional data file

Paper: PMC7516378
